Paper: PMC8940649
Source: Rummagene, which extracts columns of genes from supplementary tables. Genes are given as human symbols even where the study used another organism, and not in the table's order.

Column: v1.xml-Table_2-Gene
Genes (15): COL1A1, GAPDH, TUBB4B, SLC12A1, EGF, TFPI, LDHA, CA2, GAA, EPHA2, LCK, TUBB, LDHB, MMP9, FKBP1A
